Source: Rummagene, which extracts columns of genes from supplementary tables. Genes are given as human symbols even where the study used another organism, and not in the table's order.

Genes (13): CAMK1D CES1 CFB CYP3A5 GPM6A GRP IFI44L PEG3 PLIN2 PSMB9 SPTLC3 TGFBI XK
Column: copd-10-1103.pdf-2-Table_2

Paper: PMC4468932
